Paper: PMC10853888
Gene lists read by software from the paper's tables and supplementary files (Rummagene). Names were converted to human gene symbols, whatever the organism studied; row order is not kept.

Column: CNS-30-e14608-s004.docx-0-Marker
Genes (27): CCL2, CCR2, CD14, CD163, CD19, CD24, CD27, CD33, CD36, CD38, CD4, CD44, CD68, CD86, CD8A, CX3CR1, IL6, IRF4, IRF8, NCAM1, PECAM1, PTPRC, SDC1, SELL, TBX21, TLR7, TREM2
